Source: Rummagene, which extracts columns of genes from supplementary tables. Genes are given as human symbols even where the study used another organism, and not in the table's order.

Genes (78): LPIN2, REV1, INPP5K, GLUL, RGCC, RERE, KAZN, SEPSECS, CPEB1, RAP1GAP, PFKFB3, GATA5, MAPK12, STK35, FBXO3, MXD4, PRPF18, TEF, ST6GALNAC5, CRY2, TEX11, ANKRD12, CNIH3, TRIM24, WFDC12, GBE1, ACAP3, CCDC85B, CIPC, TSPAN4, FBXO30, PI4K2B, PER2, HLF, PIK3IP1, TNS2, RNF145, JDP2, PCGF5, SLC31A1, SIRT1, TAT, TAMALIN, MED26, KLF9, WEE1, SORD, PER1, LIN9, SLC5A6, LONRF1, RNF215, PLEKHH3, GPBP1L1, GPR155, ANGPTL2, CCBE1, FGFR3, BRD1, MACO1, MTM1, CABLES1, SLC30A1, RB1CC1, CYS1, ERLIN1, LRTM2, MPP2, ALAS1, BCAR3, COQ10B, EPOP, ANGEL2, RNASEH2B, HERPUD1, PER3, GTF2H1, FAM76A
Column: 41598_2024_66694_MOESM1_ESM.csv--0h

Genes (78): DPYSL3, BUB1, SYT11, ARRDC4, CXCL5, MEI4, ECD, MMP14, LEO1, COL5A3, DPY19L3, PPP1R3C, HCN4, NECTIN1, PDIA6, CREB3L1, TRIM10, CALR, MREG, ELMOD3, NPAS2, KIF14, IVL, FAM124B, SNX30, FOXS1, SCD, MED24, CLOCK, ACACA, CCNJL, TMEM171, ADAMTS4, INSYN1, HOMEZ, COL3A1, RBM45, PFKP, DIPK1A, CANX, AZIN1, TJP3, ADM, ELN, BMAL1, FASN, FBN1, LIF, TMPRSS13, CHID1, KLHL13, ECT2, TICRR, SLC7A7, CLPB, AVPR1A, FARSB, SND1, BLOC1S5, CKAP2L, DCPS, GJB1, SPAAR, AHCYL2, HEATR1, UROS, ADAT2, CDKN1A, EXO5, PRAG1, CPSF3, SPON2, GPRIN3, SLC26A4, NCOA7, IKZF4, PTP4A2, CLUH
Column: 41598_2024_66694_MOESM1_ESM.csv--12h

Genes (128): ALG6, LMBR1L, TC2N, P4HA1, SPHK2, ANXA5, KHDRBS1, HSPH1, KMT5C, TMEM185A, IL15RA, SMARCA1, TMEM37, DDX25, DIS3L2, BMP2, MORC4, RDH5, ENDOD1, HSPA1B, LNPK, ELOVL1, NUCB2, ZNRF1, CDA, TBCD, RAB3C, HEXIM1, PUS7L, DCSTAMP, FLYWCH1, FICD, INSL3, TINF2, STAG3, CDH20, SERINC3, PHYHD1, SECISBP2, SHROOM1, KRT14, WDCP, ODAPH, SYNJ2BP, EVA1A, UBQLN4, ENOX2, NAPSA, TIAM1, DNAJC8, NEDD1, TMUB2, ATR, PKNOX2, VPS29, RAF1, TSPAN11, TAF6, KAT8, HOXB6, STK26, PRPSAP1, PURG, VASH2, TXNL4A, JRK, CCDC91, OFD1, CCNL1, COMMD10, CTRL, FXR2, MICU1, SCX, RANGAP1, AVIL, SCAMP1, LUC7L, SEC61A1, TBX6, CDKN2C, TMEM33, EMCN, TUBD1, DNAJA1, AARD, TRAPPC14, SFRP2, HSPA1A, DNASE1L2, ALDH2, RBM14, IL20RB, HLCS, STT3B, CNOT3, ALKBH3, CDR2, LARS1, DCUN1D2, GGA3, STRADA, PLEKHA6, CMTR1, CCDC42, PPM1A, RORC, STK16, GUCA1B, HPS1, DHX35, CRY1, DHX40, HES7, H4C14, ID3, TMEM82, EML3, LRRC63, SDAD1, CDH24, PARP6, SLC10A6, PELO, EDN1, SLC8A2, GATA3, METTL27
Column: 41598_2024_66694_MOESM1_ESM.csv--6h

Genes (81): STK35, SIK1, PDE1A, CEP85, LRRN3, ATP10B, GAL3ST3, TEX11, LONRF2, RGS16, STRIP2, USP13, TEF, KLHL33, APOBEC2, ACP1, SLC10A5, SLC24A2, CCBE1, NDUFB5, MYB, TSNAX, RANGRF, TARS3, SH3BGR, PFKFB3, MLIP, DTNA, DUOX2, ACSL1, USP2, RHOBTB1, PER3, SLC25A33, FAM76A, TFF2, WEE1, BHLHE41, CHCHD7, KCNIP2, PER2, VEGFD, COQ8A, NANOS1, F3, ADI1, ROBO1, HLF, FAM229B, PHYKPL, ORC3, PDE4DIP, NR1D2, GPR155, TTC19, RBM3, PRDX6, HRC, DBP, NUAK1, ARHGEF9, GLUL, CUTC, FDX1, NRAP, ATP5F1B, PTHLH, ART1, BHLHE40, PIK3IP1, CPEB1, TCAP, JAM3, PER1, CYP11A1, CHST9, BRI3, PRSS35, PRELID2, SSPN, KLF9
Column: 41598_2024_66694_MOESM2_ESM.csv--0h

Genes (86): CAPN2, PFKP, GALNT10, VWF, BIN3, IL17RD, HIP1, OPA3, ASAP2, NPR1, RAMP3, FAM124B, ACACA, CCNJL, DDAH1, CALR, RAB27A, DAXX, LITAF, IKZF4, DIAPH1, DHRS3, GRIPAP1, CST8, SFN, PIGC, DTX4, PCDH12, BRD9, MID1, PRR13, TTYH2, PPT2, ELN, NPAS2, CDKN1A, FOXS1, TMEM43, RNF144A, LEO1, METRNL, LMAN2L, ARRB1, PARVB, PKM, MYD88, TMEM86B, ATP6AP1, BMAL1, FLNA, NCF1, MOCOS, MARCO, S100A7A, RGL1, RNF125, CLEC4G, ARRB2, RBM45, USP4, ENC1, RIPOR3, AVPR1A, CXCL5, CLEC4E, SUGP2, REEP2, SLC6A4, GLRX, CTHRC1, CYP26B1, DNAJC17, RPL36AL, EXO5, CHID1, LAMA1, MAN2B1, GLIPR2, ADPGK, CAMP, SCD, IFNGR2, SPAAR, PDIA5, HSD11B2, NFIL3
Column: 41598_2024_66694_MOESM2_ESM.csv--12h

Genes (51): KLRG2, RORC, ACOXL, RFX5, CROCC2, RBBP8NL, TRIM68, PCSK6, PAFAH2, ARPIN, TMTC1, KRT23, SCD5, HRH1, AXDND1, NECTIN4, CRY1, SPAG8, DRC10, ACOT9, AP4B1, OSTF1, MMP25, NDC1, PPARG, YJEFN3, SAT2, PLEKHA6, PARL, EFHD1, CPM, MYO15A, IL22RA1, CNGB1, PPP1R1B, COMP, ANLN, SMIM11, RNF208, EFCAB12, TMEM80, FKBP5, DIS3L2, MICALL2, FAM107A, PMEL, METTL27, ARHGAP20, KLK14, NCAN, BUD31
Column: 41598_2024_66694_MOESM2_ESM.csv--6h

Genes (82): ALAS1, INPP5K, TAL2, FKBP1B, SORD, DBP, MEGF6, MBD1, GPR155, HERPUD1, FKBP5, SLC31A1, CDIPT, EPOP, TSC22D3, KAZN, RGMB, TEF, LIMA1, DUSP7, STX3, RNASEH2B, NR1D2, CABLES1, KLF10, ECI2, SORBS3, KLF9, ADRB2, PER3, PFKFB3, MBNL2, CERS3, SUZ12, TBC1D10A, CNOT12, SIK1, WFDC12, PER1, CCN2, HLF, TRIM24, NANOS1, PI4K2B, BHLHE40, PCDH20, RALGAPA2, RGCC, PRMT8, PIP4P1, FAM76A, TENT5B, ZBTB10, TEX11, NTM, BCKDHA, EPHX1, TOB2, ACTN1, RAP1GAP, MKRN2, PLEKHA8, RORA, COQ10B, GPBP1L1, CLN6, WIPF3, CIPC, UBE2Q1, MAPK12, STBD1, MACO1, LPIN2, SESN2, LONRF1, CPEB1, ZBTB7A, ANKRD12, WEE1, ERLIN1, TSPAN4, GRAMD2A
Column: 41598_2024_66694_MOESM3_ESM.csv--0h

Genes (86): CHID1, UTP18, SMYD5, BMAL1, AZIN1, MYO1E, LARP1, MTHFD1, FOXS1, TXNRD2, IKZF4, TMEM140, WDR91, TINAG, VPS36, MREG, ALKBH7, CCNJL, POLE4, DCPS, DPY19L3, CXCL5, NR1I4, STX6, HMBS, DUT, ELN, NFIL3, SOX4, CLUH, RBM43, IPO11, GPRIN3, MAGT1, SPRR1A, PRAG1, DIPK1A, LPCAT3, SPAAR, MED24, SLC30A6, PLAU, TMEM171, ATOH8, TMEM106A, LEO1, PRDX2, INSYN1, ELMO2, PNRC1, MIF4GD, PDIA4, UXS1, IL18R1, CREB3L1, RAB27B, ENTREP1, CPSF3, RADIL, NADK2, SNX30, PIGV, SLC26A9, TOP1MT, AVPR1A, AFG2A, SDF2L1, AHCYL2, AAGAB, SCD, G3BP1, FAM124B, GUSB, ADM, KLHL13, PPP1R3C, ADAM17, BZW2, GATB, NPAS2, CLOCK, CTTNBP2, BLOC1S5, SPON2, ACSL5, SYT17
Column: 41598_2024_66694_MOESM3_ESM.csv--12h

Genes (401): NHERF2, FUT4, PANK4, CDKN1C, FANCC, FASTKD3, TNFSF9, SGIP1, HOXB2, PDGFRA, CXCL10, CDH6, CCDC122, P3H3, GPX3, DHX40, PUSL1, HSPA8, CHIC2, TBX2, SYTL3, WSB1, MFGE8, MET, SLC33A2, LAMA4, FILIP1, JUP, EPHA1, BCAR3, IVD, COLEC12, PCOLCE2, SEC16B, RTN4RL1, CXXC1, NIPAL3, SOX18, DVL2, EDNRA, NEFH, FXR2, NAA80, USP53, CRISPLD2, SLC2A10, OFD1, RECK, KCNS3, GPR4, GCA, PPP2R3C, LGALSL, PRELP, TAFA1, FMO1, SLC13A4, ETV1, CACNG7, PRDX6, EPSTI1, ABCB7, SCUBE3, PKNOX2, IL4I1, MAPT, ANGPT1, COL13A1, FOCAD, MFSD11, TPRA1, HSD11B1, RAVER2, C1RL, NICN1, PAIP2B, ZNF250, ST6GALNAC5, NHS, SSC5D, SDC2, PLK2, TSPAN9, FHL1, ARHGAP24, PDE4A, GASK1B, LBH, SERPINE2, FANCB, PALS1, LOXL3, SLC35A3, CDCA4, RAMP2, KLC1, AGMO, FREM1, DDX39B, PCIF1, ADARB1, ADGRA2, DUSP4, GABRA4, LPCAT1, CORO2B, ABCD4, FAM107B, TBX3, CMTM3, RAB3C, RFX5, CAPN2, NECAP2, CALHM6, SMAD7, SH3GL3, CACNB2, KCNQ5, DPEP1, TLCD5, CUL1, VTN, SWAP70, RPRD1B, JADE3, MYZAP, COL5A1, CCDC166, NINL, PLXDC1, CLIP3, LRRC17, PSKH1, HOOK1, MRPL49, ZDHHC8, U2AF2, ZSCAN22, ADRB3, MMP11, SYT11, IL12A, PTP4A1, TM4SF5, CNTN1, RGL1, SH3KBP1, SOX7, TCAF2, HYAL1, ANKRD63, SNRNP25, ABRAXAS2, DHX35, LARP1B, PDGFRB, BAX, FOXL1, RGS6, EPHB6, RPS6KA5, ENTREP2, TCF21, RBM46, FAIM2, ZFP28, NPTX1, GNA11, ECM2, MAMDC2, STARD13, FAAP100, NTN3, SOD3, FAM171A1, PTK7, KCNA2, CNN3, LCLAT1, CARMIL1, TRERF1, ADAMTS8, IMPA2, CYTH3, NUP85, EIF3E, ATP1A2, POSTN, GGACT, GLT8D2, VCAM1, ENG, NACC2, KANK4, HPGDS, HEY2, PCDHB8, CACNA1D, ACOXL, DDX4, SLC4A7, RTL8A, PMVK, LAMB1, MYLK, PCYOX1, SLC39A3, CHAF1B, KCNK3, TMEM203, PDP1, SLC29A1, COL27A1, RORC, KHDRBS1, PHYKPL, CLN5, SLC3A2, AMOTL1, LONRF3, SLC9A9, GTPBP3, PCDH18, RHOT1, CHST1, TMEM119, RASL12, CRY1, S100G, PDCD4, PTPDC1, MAML3, SLC38A5, PARD3, COL8A1, THSD1, TMEM242, S1PR3, SCAMP3, EPHX3, TADA3, ZNF414, MPZL3, WFDC8, LSM2, HYCC1, PDZK1, NCK2, SLC19A1, TBL2, FGFR2, HS1BP3, ANAPC16, GHR, DPYSL5, REM2, METTL24, ADAM12, SLC67A2, ARL6IP1, DMWD, COX7A2L, RHOJ, MCOLN1, SERPING1, APLF, GUCY1B1, NLN, SMURF2, PGPEP1L, SLC38A4, PTPRK, TAF1B, MYCT1, APBA2, MAP3K20, PLOD1, RAB40C, CCDC15, SLC27A3, ADAMTSL5, MYORG, PCDHB16, USE1, SHISA2, KANSL1L, CDH2, DERA, GSTA3, MS4A2, ZKSCAN1, DBT, NR2F2, SERP1, MLLT3, JUN, SOWAHC, PPM1J, PYCR1, ERMAP, CASKIN1, CASP4, SV2C, SLC25A29, ERGIC1, INPP5A, ATP1B2, SCUBE2, TFRC, YAP1, EZR, PPP2R5D, TRIM66, ELFN1, TCN2, SNRPC, COXFA4L2, ID3, ADGRA3, RTP3, ITGA8, PCYT1A, ART4, PLXND1, PSME1, GLMP, C7, DLL4, GRIA1, POMT2, KIF14, ABLIM2, RP2, SMPDL3A, SCAMP1, YPEL1, PCED1A, AMPH, ARHGEF40, TIMP1, TBX5, PLPP3, LOXL1, HEYL, CDC42EP1, TBX4, WWP2, BCAN, ST6GALNAC3, GNL3, CDC42SE2, HS3ST1, PRDM9, SCN3A, SNX10, FBH1, ADCY8, CHST2, PPM1B, PRELID1, HOXB4, VPS4A, ADH1A, SPECC1L, SCD5, FLVCR2, VNN1, DDHD2, LRFN3, HOXB5, FNDC10, PRRT4, EFCC1, SPRED2, VEGFD, GNAO1, GFRA2, TUBGCP2, NDST1, FGFR4, SAMD1, APH1B, ELOVL1, NIPAL1, STAC, GMEB1, PCID2, CPT1C, PCDH1, CDIP1, THBD, TGM2, PTCH1, ANO9, COL6A3, PLEKHA6, ADAMTS12, PTPRS, CREM, DEDD
Column: 41598_2024_66694_MOESM3_ESM.csv--6h

Genes (84): CNRIP1, ARMCX4, GLP1R, EWSR1, LPIN1, SLC24A3, BRAP, LRRN3, SYBU, SNCAIP, ADIPOR2, ADGRA1, ASAP1, CYP1A1, PIK3IP1, PER3, GPR161, SNTB2, CDKL1, CLP1, HBG2, NCSTN, RNF34, FAM13A, CIPC, KCNK17, S1PR1, CDYL2, PLPP4, TIAM1, QRICH1, DKK3, ATP9B, ACER2, ADAMTSL1, NR1D1, AKR1E2, MAGEH1, IGF1, TESK2, TAC1, HLF, TEF, SIMC1, LRP8, STAB2, ZC3H12B, POLR1A, PXDNL, NOP14, HSD17B2, DYNC1I1, DBP, SEC14L1, TSLP, CLEC12B, MSRB2, PFKFB3, AP5S1, KLF9, HSPB8, FBXL7, HIPK2, TMX2, CRB1, CYB5D2, STRADA, ZFAND2A, PDZK1, ADH1B, CIB2, MTHFD1L, CEMIP, ENPP6, CHST11, FAM120B, ZNF620, SLFN13, ISM1, SULT1C4, TMIGD3, TPCN1, PCDHB6, VPS35L
Column: 41598_2024_66694_MOESM4_ESM.csv--0h

Genes (74): TMEM38B, TXNL4B, NPAS2, ZNF85, PDIA6, STX19, NSUN7, CP, SAMD13, LARP7, ITGB8, CDC25C, DUSP19, TRIP4, NMT2, OAT, DRC8, LYRM2, RMDN2, MPZL2, PROSER2, FAM3B, MRPS6, TMEM139, AK9, TMTC4, MARCO, METTL8, ACOT9, ERICH2, XG, FAAH2, GMPS, TRIM24, CAT, AGR3, ARSJ, MTHFS, STRBP, CCL20, RPS8, SCGB3A2, FOXA1, FREM2, TRPM6, COA8, TMSB4X, TEX26, GALNT3, INTS10, AADAC, COL8A1, KIF20A, ANP32B, BMAL1, LRP11, BTG4, NUDT7, CDKN2C, TM4SF1, BTC, CARMIL1, WDR19, NUDT19, DNAAF2, SACK1B, PIPOX, GLIS3, PTER, TFB1M, ANXA1, NUF2, TMEM138, ST3GAL6
Column: 41598_2024_66694_MOESM4_ESM.csv--12h

Genes (1584): PC, PKN3, GNPTG, PCMTD1, DRAP1, RPLP1, KRI1, ATE1, C2CD2L, MXI1, TRAF7, C19orf33, ATF7, SLC25A39, IFNAR2, HSF4, ZNF511-PRAP1, HIRIP3, RRAD, EXTL2, LARGE2, HPS1, GAS6, NUP85, IMP3, DUS1L, RNF139, TOM1, BTBD2, DMAP1, TMCO4, NLN, SUPT5H, TMC6, ATN1, ALG12, MUS81, U2AF2, CCDC142, CLDN15, BAG3, STK39, SEMA4B, RNF40, SYMPK, KCTD21, PDE2A, USP19, PLPP2, LMTK2, ATP5F1D, VPS9D1, DENND4B, TSC2, NSL1, SCAND1, UNC45A, NDUFV1, THOC6, GORASP1, PKN1, TRIM41, SCO2, SDC3, FLII, SLC27A5, SGTA, USP36, GPD2, ME2, PRSS22, TSPAN4, SLC25A44, GAA, NADK, PAFAH1B2, DCPH1, MED24, UPF1, FAM193B, TOP2B, PPM1G, IFT88, CHAF1A, NUPR1, MLLT1, CHLSN, FZR1, RB1, NTMT1, TRAF2, POLR3B, RAB22A, ATG9A, THBS3, MRPL44, PPP6R2, ZBTB44, ITGB4, BTBD6, CARD10, ENPP1, SLC2A8, INPPL1, ALYREF, ZNF362, CSNK1G3, SH3BP5L, IGSF8, PON2, COMMD4, SNRPA1, MANBAL, GPN2, GPS2, GPR137, B4GALT4, ATOH8, RNF126, SMIM15, RABEP2, VPS25, LGALS3BP, SSR4, ECI1, GRTP1, HSD17B12, CDK2AP2, SMPDL3A, METTL25B, ZMYND15, TMEM25, SLC12A8, PPP2CA, VPS72, MNAT1, SFTPD, IBTK, ARL4D, ZC3H15, PLEKHO1, FIG4, GPRIN2, CDC27, EDNRB, PLLP, FLYWCH2, SETD1A, CA11, DNM2, EIF2S2, NRBP2, LONRF3, FXR2, HIRA, CCDC88A, BROX, DDX39A, C1QTNF5, TMEM192, DAGLA, CEP20, UBE2J2, CACTIN, RIOK2, ADK, ZNRD2, LSR, HID1, ABCB8, RABL6, ADIRF, E4F1, EIF6, FAM53A, DNAJC10, PGS1, LRRC59, POLRMT, TYK2, SSNA1, ROBO3, DHX29, ADCK1, SMARCA4, ITGAV, CLSTN1, WNK4, MAFF, HIF3A, NR1H2, COG1, DORIP1, VAC14, ZNF598, SURF6, C1QA, RAC3, KIF22, ACADS, RHOQ, HINFP, SIGIRR, SCAMP4, AAAS, FASTKD4, TSEN34, APBB3, SLC16A3, CNPPD1, LRRC75B, GPANK1, PPP1R10, PKP3, TMEM267, EVA1C, PHRF1, PLD2, SCARB1, RXRA, B4GALT7, FADD, LZIC, UBL4A, USP16, INF2, LAMTOR2, TLK2, EAF2, PPP2R3C, COQ8B, GTPBP1, ZNF502, ALG3, CDK16, AUP1, MTA3, PHTF2, YPEL3, DGAT1, PLA2G6, TRUB2, AURKAIP1, DNAJB12, AP5Z1, RANBP9, RUNDC1, DNTTIP1, CHERP, FCHSD1, PHKG2, OXSR1, ROM1, PANK4, ADGRL1, PLEKHB2, CLYBL, FSBP, RBM45, OST4, SNAPC4, TPRA1, TSLIG3B, LETM1, UBE2Q2, CLIC3, TMEM115, PDSS1, CTNNBL1, GALNT1, GADD45B, OSBPL1A, NCKAP1, SMC5, ARMC5, DPH5, NAP1L4, WDR74, NAPRT, SMIM30, AGPAT1, GPR82, MICU2, RNF220, SEC16A, NAA15, MCF2L, RAB24, RBM10, ABCC5, MMS19, TEDC1, ZNF446, REM1, CNTROB, HDLBP, NEU1, USF1, AAMP, ARHGDIA, CIC, HYAL3, DEAF1, PHPT1, KLHDC3, SLC27A1, CCDC7, SYS1, HRCT1, RAB2A, ARRDC2, DHRS3, SLX9, GLYCTK, CLDN4, PDXK, NT5C, ACAD8, TBC1D16, MAPK7, TESK1, RIC8A, ZBTB48, TRMT5, COQ10B, TIPIN, KATNB1, G6PD, TAF1B, LDB1, MMAA, ING1, MRPS12, CHST12, TXNRD2, PIGO, MUL1, HSD17B10, MARCHF9, PRMT5, INTS1, DXO, ST6GALNAC4, KDM4B, VPS16, BIN3, CD2AP, PLAT, FKBPL, UNK, ARMC7, SYTL4, TCP1, TRIM28, GRK2, ZNF862, BICDL2, CIB1, ADD3, GMPPA, FUZ, KIAA2013, GPAT4, BATF2, CHM, EFNA4, AIP, USP21, BMP1, MMRN2, PLEKHG3, CUL1, TTC21A, TAB3, DCAF5, TJAP1, LIMS2, TRIM62, NSMCE3, PIGT, TADA2B, GOLT1B, DCLRE1A, MAP4K2, IGFBP2, ABHD15, TTC21B, ZBTB3, RABEP1, PEX12, MOGS, CEP164, C1orf115, ARL14EP, ABHD14B, SQSTM1, FHIP1B, TAPBPL, DGKD, ARL8B, PLXNB2, ANO7, NKAPD1, PHLDB1, MTO1, CIRSR, BTBD1, SLC43A2, XAB2, SNF8, B4GALT3, CEP63, MT2A, ZNF688, TSSC4, RPS9, WRAP53, FHIP2B, MT1E, QTMAN, PALS1, STIM1, N4BP2, CAMTA2, ATG101, SMPD2, CDK10, HNMT, TRIM59, STRN3, CCDC102A, EEIG1, BPGM, RPS19BP1, UHMK1, TMEM127, ZFYVE27, PIGQ, GCDH, GASK1B, RBM8A, CDKL2, ANKRD40, THOP1, NELFE, ASMTL, COPS7B, SEC61B, GALK1, NUP133, PMM1, RNASEH2A, TNK1, FANCA, SH3BGRL, H1-2, RIMKLB, RAB18, C1QTNF1, RBM43, CD82, CASKIN2, EDEM2, RDH13, PHF23, SLC25A11, ACP3, ALKBH2, DPP9, D2HGDH, REPIN1, ASPSCR1, TMEM62, ZNF324, KLF15, GATD1, COL16A1, P3H1, THUMPD3, ISG20, DERL3, UNC5B, RING1, ORMDL1, CCDC17, PAIP1, PHYKPL, LOXL1, RAB17, LIAS, VARS2, PFKL, ABTB1, OSBPL7, RBM15B, ZNF521, HACE1, DDX41, KATNIP, TBL3, MAP3K10, VAV2, SLC39A5, ZNF880, RPS6KA4, ZER1, CPAMD8, SPOCK2, COA4, TAB1, TCOF1, PAFAH2, INO80E, BCKDK, BSDC1, RNASEH2C, REC8, TRADD, AARSD1, GPATCH3, MRPL4, ZNF283, DTX4, WDR6, HDAC11, ABCA7, KIFC2, DNAJB2, AGTRAP, COMMD5, HDAC2, ITPA, SRRT, CRTC1, PLEKHA4, ELMO3, ZBTB17, GTF2F2, ZNF146, ZNF142, CRTC2, MTDH, EIF2B4, DOK1, PLCD1, ZSCAN18, CNIH1, MINDY4, ZNF766, SPPL2B, DAGLB, ESF1, SH3BP2, YIPF2, MVB12A, ATF6B, LAMA5, MKS1, MVD, SHARPIN, TRMT6, CSF1, BCL6, DMAC2L, VPS51, COL7A1, ACOT8, EIF4G1, OVGP1, TPCN2, STXBP3, EPN1, RNH1, ZNF627, FXYD1, CHMP1A, ACIN1, PLEC, NOSIP, POLR2M, COMT, PPDPF, ZNF444, WDR12, UBA2, SHANK3, DYNC2I2, IER5, SLC26A6, TIPRL, DRG2, DCHS1, R3HCC1, FANCG, MYH14, ZCCHC10, PRELP, VTA1, TMEM126B, DENND6A, NAGPA, GPAA1, FAM50A, AGRN, DGLUCY, CDIPT, MICALL2, POLR2B, MRPL54, SNAPC2, ALAD, HAGH, IFT172, FEN1, SMG9, ARHGEF40, TRIM11, SPSB1, DPM3, POLR3K, DELE1, DNAJC25, TAF6, SLC27A3, RDX, EEF2, DCLRE1B, PAOX, EMC8, MOSPD1, YIF1A, MED16, PRR14, NOC2L, SLCO3A1, CLASRP, BACC1, CHURC1, GOLGA5, RPL13, SLC67A1, CDC37L1, IMP4, NPDC1, NTHL1, NAIF1, MED25, BSG, ERF, ST14, ABCC8, HYI, TUSC2, TSLIG3C, PLCD3, CNOT3, ULK1, SHMT2, ARFIP1, MROH1, GINS3, PMVK, DDX49, HDDC3, TRMT10C, GNPDA2, MED9, SH3GLB2, GUK1, METRN, RAD21, SCFD1, AP1G2, SIK3, NCKIPSD, CSNK1G2, PBXIP1, TAL1, LRRC8D, RRP9, RPS6KB2, PRKCSH, ACTR1B, NDUFAF3, SSR1, PLEKHM1, TIMM9, PACS2, PALM, NDUFS1, MBD1, CDH16, DAB2IP, MRPS26, RUBCN, POLR3D, ITM2A, CDC42SE2, IRX1, NIPSNAP3A, ACBD4, MTX1, STUB1, CHCHD1, SLC46A3, KAT8, SLC25A29, MTPAP, SEPTIN11, TNS2, ARHGAP35, TRIP6, MPST, CCNF, HNRNPA0, DLGAP4, PPP3CB, REX1BD, MAB21L4, ARMC10, DLG1, ABL1, NLK, MRNIP, CYRIB, CHMP2A, RCE1, SMC2, UBXN1, EFS, TBC1D13, STK25, CD274, SF3B5, RRAS, PLAA, FAM3A, ABHD16A, METAP1, BLOC1S6, LRP5, SURF1, SGSM3, MAP3K6, GPC1, PTPN23, CC2D1B, KIF12, SLC35B2, PLOD3, GPKOW, DNAJC18, MBOAT7, MDFI, METRNL, PLS3, DCST2, NNT, DENND1B, SMPD1, SSBP3, WASHC5, CRELD1, CIAO2B, SLC25A24, VEGFB, SMC3, CCT2, ST6GALNAC6, ACADSB, XRCC1, DAPK3, HGS, SH3GL1, EIF2A, PUS1, MAN2C1, ANKRD28, OSBPL5, ABCA2, RXRB, MARCHF7, INTS3, PSMG3, KLHL21, DEPTOR, LFNG, SLC25A46, HSDL1, ATP7A, ARHGAP39, FAM120AOS, ALCAM, C5AR2, LRRC8A, TSR3, MRPL28, WBP1, RNF44, SHOC2, NACC1, MFAP2, ACTR2, MTREX, GCSAML, PAXX, LSM6, G6PC3, YIF1B, PPP2R5B, MACC1, SACK1H, ACD, SCAF1, SLC66A1, NRBP1, ATG4D, GNL1, CFAP119, PPP2R3B, WDR44, MEPCE, ANKRD46, LRIG1, THBD, ACTN4, COPE, ZNF701, CCDC9, ZDHHC8, NSRP1, BAX, QTRT1, GIT1, SNX10, DVL2, CCPG1, LRRC56, PCDH1, PRPF6, CCDC22, GALNT7, RRP12, TMEM160, IFIT5, TBC1D17, CLCN7, OGFRL1, EGLN2, EPB41L4B, CCDC12, ASL, LMAN2, SLC35H1, ATF4, GPR146, PRKACB, ZFPL1, VWA1, NDUFA13, PLEKHH3, RND3, FBXL6, EDC4, MATN2, OGFOD2, FCHO1, PAQR8, CDC37, COG4, ZGPAT, DPM1, HYAL1, CYB5R3, ELP3, EPHB3, GPR108, WDR18, ACADVL, UBLCP1, PKD1, ELOB, CRYZL1, KLC3, DARS1, TMED1, RAB1A, TNPO1, NME4, MST1R, BRAT1, ABCA3, ZNF358, LIG4, DHPS, SNX24, H2BC12L, SREK1IP1, YIPF3, RUVBL2, TMEM50B, CYTH2, PCGF1, NUDT8, PACSIN2, MAN2A2, ZFAND2B, POLR3E, NUMA1, HAUS8, DDX10, SNX15, PELI3, SLC39A10, TPPP3, METTL21A, ODF2, HRH4, RAB11FIP3, SRPK1, HEXIM1, FASTK, DTX2, WDTC1, BCR, TELO2, EXOC2, ENKD1, VPS18, TMEM102, C11orf68, ANAPC7, COMP, IPO13, TRABD, CDK9, MGRN1, NOTUM, GIN1, NDUFS8, PISD, CCT6A, BAG6, MIGA2, IRF5, KLHL28, ZCCHC4, MS4A2, LRRC40, COX7A1, FLAD1, SAP30BP, TMC4, GPSM1, RPS28, TUBGCP6, POLR2F, PIAS4, GCN1, PIM2, GET4, MAP3K14, ANAPC11, DPM2, PAQR7, MYO5A, LIN37, TBCB, METTL22, ZC3H18, FPGS, SYTL2, THEM6, IFI6, BRF1, PPA2, KEAP1, SUDS3, FGFR1, POLD2, AKT1, MRPL38, RHOT2, GPS1, TECTA, PICK1, DPP7, MIB2, HPGDS, OBSL1, KIF5B, TMEM203, GSK3B, ZNF850, CLCN2, DHX30, DMWD, HYPK, SFTPC, PIK3CB, WNT7B, CAND1, KBTBD3, PPP4C, YJU2, IFT52, RBM4, ACAA1, SDF4, TIMM17B, SFTPB, GRAMD1A, XRCC4, HNRNPR, OGFOD3, SMTN, AMBRA1, RPP21, IPO4, LPGAT1, ZFAND5, RNF2, MAFK, ZNF574, RLIG1, STRN4, TMEM51, COQ8A, TADA3, SECISBP2L, PQBP1, ZBTB45, TNIP1, PPM1F, SPSB3, PRRC2A, PCYT2, TNNT1, RPS6KA5, SLC25A34, COQ6, ZSCAN21, CAPN10, PREB, NABP2, ULK3, ARL15, PLCB3, SLC3A2, ZNF133, ESRRA, DDX27, CCDC88B, CUL2, ZFTRAF1, ASPN, TTLL12, WDR13, LMBR1L, UBAC1, UFSP1, MOB2, DBF4, GNB2, JRKL, NEK1, COQ4, SART1, RRP1, SNX8, PUF60, LONP1, ECSIT, NECTIN2, IDUA, TMEM129, RPP38, KXD1, TARBP2, MAPK6, SNX21, MAPK9, MRC2, PPP5C, KIF7, CCDC124, LCAT, MAP1S, PTP4A2, TTC24, CCDC71, SPIN1, ARID1B, ABCF3, POMT2, METTL6, TWF2, CA4, C1QC, UFL1, GNPTAB, IARS2, LRWD1, SRFBP1, FCSK, ZSWIM3, RAB10, CAMK2D, DUSP3, TRMT2A, MKNK2, TANGO2, DPY19L1, CDR2L, ZNF205, MTM1, ZNF76, PES1, HECTD3, ILKAP, PHAX, DDX56, NUDT22, RAD9A, LMF2, PNPLA2, SLC52A2, B3GAT3, CUL3, SLC43A1, CLPX, PPP1R37, SRP54, CARMIL2, HS3ST1, THAP11, OSGIN1, TOR2A, PRMT3, TREX2, PLBD2, ANKZF1, FOXRED1, NEDD1, TNFRSF6B, DUSP14, TCAIM, PGGHG, C9orf72, OGDH, CENPB, CIAO3, ZNF430, APEH, KRABD3, SPRING1, SCAP, SLC61A1, TPST1, ZDHHC1, FKBP14, DNTTIP2, H3-3A, PPP1R35, OCEL1, NR2F6, DNAJB5, AP3M1, EIF2AK1, C4orf33, PGAP6, RFX2, TCF25, SLC2A4RG, BCS1L, BRMS1, NAT9, SH2B1, MRPL10, SBF1, STAU2, DDAH2, RIOX1, MRPL12, NOB1, MED4, TFRC, PUSL1, DPH1, ACAP3, EIF4EBP1, CAMKK1, CRIP2, RPS16, CD81, CCDC106, PLXNB1, RBM14, NCKAP5L, AKAP7, MSANTD4, ZSWIM8, ENTREP3, IMPA1, POLL, SCLY, ARFGAP2, NAPA, FAR1, TIMM44, NIT1, PIBF1, MTARC2, PARP10, CARHSP1, TMEM175, RFXANK, BCAT2, LRCH4, SAR1A, UTP18, P2RX7, HOPX, NOP58, DYRK1B, NEIL1, STRIP1, KIF17, CORO1B, RAB11B, ATAD1, SRC, TAOK2, ADPRS, PRMT1, BAP1, GFUS, H1-10, PLS1, SCAMP3, CPT1B, ORC3, SIPA1, PEX16, PGLS, USF2, DROSHA, ARSA, NOS3, DECR2, CUEDC2, IFFO1, FAU, PIH1D1, PRSS8, SGF29, PRKAG1, C12orf57, MEGF9, ZNF639, BRI3, PRKAG2, DHDH, STEEP1, UBA1, MRPL36, HPN, RILPL1, HYAL2, NQO1, CDC42EP1, LATS1, IRX3, TMEM141, PLEKHM2, RHOB, MSLN, EFEMP2, MRPL41, TRIM8, P4HA1, UPRT, MYO18A, PCDH17, CLPTM1, ZNF675, RORC, CTNNB1, GGA1, MOSPD3, ARFGAP1, MGAT4B, POC5, STARD10, NAA10, EDF1, LRRC41, IRF3, ZNF408, HTRA2, TCEA1, SLC39A6, RNMT, ARF5, USP20, HSF1, MPP7, CNBD2, COMMD10, SDAD1, FBXO11, BIK, DCAF15, LRRC45, ZNF512, FDXR, MVP, ATG4B, TMEM255B, TMEM259, SH3BGRL3, EPS15, ANXA9, ABCE1, DPF2, DLAT, NUCLEOLIN, ANKRD37, INTS5, SMARCAD1, FBXO4, RNF25, TRMT11, PUS7L, LACTB2, SENP2, WDR45, R3HDM4, ATG4C, WDR90, ELL, FRRS1, ACSF3, FBXO32, FCER1A, JTB, ACCS, MARCHF2, FANCL, TBC1D24, STX4, MAGIX, LZTR1, CASK, ARHGEF11, GEMIN4, ANAPC2, ACP2, RFESD, RETREG2, NUBP2, PIDD1, SLC35C1, SELENOO, SKIC2, CACNA1H, RHOD, RRP7A, RUSF1, RAPGEF3, PPARD, GRB10, IRF7, SCO1, UBA6, FRS3, DNAJC21, RAI1, NELFB, LAMTOR4, GTF2F1, THAP2, TAF1C, RAB14, ZNF687, PPP6R1, CRB3, SF3A2, C4BPB, ERAL1, PPHLN1, PEX6, BAHD1, ELOF1, ZNF579, RRP15, NAGK, PPP1R12C, DDIT3, GTF2H4, CCAR2, VPS37C, AKAP8L, ZNF513, RNF181, KLC4, APRT, PLXNB3, DDX39B, WDR83OS, KLHDC4, NT5C3A, TIMM50, CCDC28B, DEDD2, HDAC5, MED7, MTA1, USE1, HAUS7, NAGLU, TP53I13, PSRC1, ZCCHC7, CUL7, GIPC1, OTUD5, PSMC3, NFKBIL1, CTU2, CLPP, PLXNA2, NUMBL, ARL1, PSMD5, PPCDC, VOPP1, CD320, MCTP1, UBIAD1, MOB4, MCOLN1, UROD, CROCC, GUCY1A1, ETFB, FRMD4A, SUMO4, CHCHD5, POLR2I, MAPK11, TRAPPC6A, CMTR2, RUSC2, PITPNM3, PIGY, RAB15, PPOX, NCLN, SIDT2, ANKS3, CHST10, PACSIN3, C6orf47, CPSF1, INTS11, HPS6, F3, SLC35A2, DALRD3, SUCLA2, RHEBL1, SEMA4C, DCAF11, LMF1, RNF26, ATXN10, PPP1CC, DNAAF9, AKAP1, UBE3A, PCED1A, UCHL5, SMARCA1, ZBTB7B, RHOBTB2, ZHX1, ARB2A, ZC3H7B, PTPRU, ZC3H6, RNF123, SLC25A28, TECPR1, ANKMY2, TFEB, FAM89B, FAAH, CDC42, SPINDOC, POLR2E, FADS3, MICOS13, CLPTM1L, DZIP1L, ELF3, ABHD17B, CDH11, MAD2L2, SHLD2, SRBD1, ADCK5, MFSD12, MYADM, TM2D1, DNAAF8, ZNF219, STK11IP, ZNF692, LENG1, RRBP1, MUTYH, PCIF1, SEMA6C, CCDC57, ZSWIM9, EGFL7, EAF1, ATG3, TRMT1, FASTKD2, SLC39A8, RCHY1, ZCCHC3, TUBB6, TMEM161A, NCAPH2, SPG7, MAP7D1, KCTD17, ADRM1, RARS2, ENPP5, CALCOCO1, UBTF, TIGD2, KAT2B, CCDC159, NUCB1, KLHL14, JMJD8, H2BC5, METTL9, KITLG, RGS11, RCCD1, PSMC4, DHX58, ZNF335, PDP1, DOLPP1, MEN1, PELI2, TBCC, COPG2, LDLRAD4, NUP42, ADAMTSL2, OPA3, TLE2, FBXW5, FAH, NFKBIE, STK36, GFM1, REXO1, VWA8, PNPLA6, DLD, HDAC10, TRIM3, ADAM15, FBXL17, RNF11
Column: 41598_2024_66694_MOESM4_ESM.csv--6h

Genes (95): BHLHE41, EPHX1, TEF, MTHFD1L, TMEM204, CYB561, REV1, KLF9, ZC3H7B, PDLIM2, SGSM3, GREM2, ANGPTL2, AKAP13, CIPC, SLC16A7, FLOT1, SIK1, PODN, DBP, NHLRC2, WWC2, BACE1, IPO13, OSBPL6, ADAP2, USP13, ADCY9, GPR155, PER3, PTGIS, GPRC5B, MYO1C, HERPUD1, VAMP2, SYTL5, ALAS1, RNASEH2B, FAM13A, CRY2, KLF15, ARHGEF26, TNXB, NT5E, ATP7B, MAPK12, GBE1, TSPAN4, FAM76A, ANKRD12, PER1, PIK3IP1, RUSC2, SLC25A33, PRKAA2, SLC49A4, TSKU, SSPN, LPIN1, RNF215, PPL, RHOBTB1, KAZN, SLC6A6, RGCC, HLF, CTDSPL, NGEF, SLC1A5, RDH10, PFKFB3, POR, MKNK2, NPY1R, CCBE1, NKAIN1, SLC23A2, LPIN2, GRAMD2A, PLXNA2, BHLHE40, TNS2, CDC42EP4, GSTA4, NR1D2, ATP2A3, CPEB1, MAP2K3, WEE1, PER2, RAP1GAP, USP2, SLC12A4, PMM1, SORD
Column: 41598_2024_66694_MOESM5_ESM.csv--0h

Genes (93): SNX7, MIMS2, LEO1, RTP3, SNX30, ADRA1A, RNF125, AFAP1L2, CTNNB1, PTP4A2, DAPK1, KCNJ13, ANK3, SCD, SH3BP5, DTX4, ADAM17, HTRA3, TCN1, SPON2, SPAAR, RAB27B, MREG, IL1R1, ELN, KCNA2, CASS4, ARHGEF28, RFTN2, GPRIN3, CCNJL, LITAF, AVPR1A, KLHL13, DIPK1A, ZDHHC3, CALR, VGLL3, TINAG, GYG1, NEO1, RNF144A, LMTK2, VAV2, COL5A2, ATP8A1, AHCYL2, NFIL3, ADM, PPP1R3C, RFLNB, ENTREP1, IL18R1, DPY19L3, ARSJ, TMEM171, ELMO2, EMB, ADAMTS17, ALDH3A1, SLC26A4, EYA1, TRIM3, NPAS2, CTTNBP2, CLMP, RHOJ, NSUN7, SYTL2, GDPD2, NUPR1, EXOSC7, IGFBP3, ACADM, FAM124B, BMAL1, VIPR2, MYO1E, IKZF4, SLC26A9, PIK3AP1, IYD, LRP2, ANKRD50, ADAMTS12, CREB3L1, LARP1, TJP3, SLC1A3, DCDC2, SLC16A10, GLIPR2, MIGA2
Column: 41598_2024_66694_MOESM5_ESM.csv--12h

Genes (36): SPP1, ARHGAP24, FMO2, CST8, IVD, TAFA1, APLNR, GSTA3, ALDH1A1, MTURN, NID2, FGFR2, SCD5, FABP5, ADAMTS6, NEBL, RAB3C, KIFC2, COLQ, LDHB, ATP6V1C2, AOC1, RORC, CRY1, HPGD, LONRF3, SCN3A, COL8A1, PLXND1, PON3, LRIG1, SLC29A1, GLT8D2, SPNS2, GPR137C, GNAO1
Column: 41598_2024_66694_MOESM5_ESM.csv--6h

Paper: PMC11247089
